Paper: PMC6854708 (part 3 of 17)
Source: Rummagene, which extracts columns of genes from supplementary tables. Genes are given as human symbols even where the study used another organism, and not in the table's order.

Column: 12920_2019_586_MOESM8_ESM.xlsx-gene_by_patient-Unnamed_100
Caption: different sizes of differentially expressed genes for different patients (Fig. 4a and Additional file **8**)  Additional file 8: Table S7. IDASeq analysis
Genes (16): CUX2, FNDC1, KRT23, ACSL6, SLC19A3, ANXA1, IGF2, SLC16A12, LRG1, PSD3, APOA5, TMEM140, VILL, PTPRC, HJV, EFEMP1

Column: 12920_2019_586_MOESM8_ESM.xlsx-gene_by_patient-Unnamed_101
Caption: different sizes of differentially expressed genes for different patients (Fig. 4a and Additional file **8**)  Additional file 8: Table S7. IDASeq analysis
Genes (16): DMGDH, GBP5, FAM184A, ITGAX, PLEKHH2, EHF, IL1B, APBB1IP, KLF15, CDK6, CA9, IL6, BIVM, GEM, ERO1B, SLITRK6

Column: 12920_2019_586_MOESM8_ESM.xlsx-gene_by_patient-Unnamed_102
Caption: different sizes of differentially expressed genes for different patients (Fig. 4a and Additional file **8**)  Additional file 8: Table S7. IDASeq analysis
Genes (15): CRISPLD2, CYP7A1, AGXT, AMOT, POSTN, NTM, RAB3C, F13B, NAV3, HJV, SACK1B, PRKG1, SAA1, ITGA2, PLA2R1

Column: 12920_2019_586_MOESM8_ESM.xlsx-gene_by_patient-Unnamed_103
Caption: different sizes of differentially expressed genes for different patients (Fig. 4a and Additional file **8**)  Additional file 8: Table S7. IDASeq analysis
Genes (12): AMOTL2, MYC, ITGA3, HMGA2, FLNA, FST, PCOLCE, CYP3A5, TNFSF4, F7, RGS4, CYP2E1

Column: 12920_2019_586_MOESM8_ESM.xlsx-gene_by_patient-Unnamed_104
Caption: different sizes of differentially expressed genes for different patients (Fig. 4a and Additional file **8**)  Additional file 8: Table S7. IDASeq analysis
Genes (15): APOM, RDH16, MT1G, AFP, PLCL2, MAPK10, CCL2, IRAG1, DSEL, ESPN, NPL, SLC7A9, LAIR1, CADPS2, HID1

Column: 12920_2019_586_MOESM8_ESM.xlsx-gene_by_patient-Unnamed_105
Caption: different sizes of differentially expressed genes for different patients (Fig. 4a and Additional file **8**)  Additional file 8: Table S7. IDASeq analysis
Genes (15): NOTCH3, GNG4, PON1, NBEA, ADGRG3, CD1D, JAK3, MRPS14, TAGLN, GPC6, LBP, CCNJL, ZNF160, SFRP4, LRRC8B

Column: 12920_2019_586_MOESM8_ESM.xlsx-gene_by_patient-Unnamed_106
Caption: different sizes of differentially expressed genes for different patients (Fig. 4a and Additional file **8**)  Additional file 8: Table S7. IDASeq analysis
Genes (14): VSIG4, TAGLN, LDHB, ADSS1, CPA3, PODN, SNAP25, PLA2G2A, SCGN, ZNF83, ABCB4, HILPDA, C2CD4B, PREX2

Column: 12920_2019_586_MOESM8_ESM.xlsx-gene_by_patient-Unnamed_107
Caption: different sizes of differentially expressed genes for different patients (Fig. 4a and Additional file **8**)  Additional file 8: Table S7. IDASeq analysis
Genes (15): USH1C, AKR1C4, ANXA4, CSPP1, KRT23, C1QC, MACROD2, DEFB1, HAO1, AOX1, DCDC2, DPP7, SRGN, KCNH7, PDE4C

Column: 12920_2019_586_MOESM8_ESM.xlsx-gene_by_patient-Unnamed_108
Caption: different sizes of differentially expressed genes for different patients (Fig. 4a and Additional file **8**)  Additional file 8: Table S7. IDASeq analysis
Genes (14): GATD1, TRIM22, TENM1, PRSS8, CDH19, FUT8, SLC10A1, CTSC, C5AR1, CTAG2, ZEB1, HRG, ADAMTS12, ATRNL1

Column: 12920_2019_586_MOESM8_ESM.xlsx-gene_by_patient-Unnamed_109
Caption: different sizes of differentially expressed genes for different patients (Fig. 4a and Additional file **8**)  Additional file 8: Table S7. IDASeq analysis
Genes (15): PLXNB3, CDH6, FAM171B, COL5A2, CCDC3, SLC6A11, PROCR, THBS4, ZEB2, AGMO, DDC, DYDC2, CLDN4, PKIB, GPHRA

Column: 12920_2019_586_MOESM8_ESM.xlsx-gene_by_patient-Unnamed_110
Caption: different sizes of differentially expressed genes for different patients (Fig. 4a and Additional file **8**)  Additional file 8: Table S7. IDASeq analysis
Genes (15): LYPD6, SLC2A5, FREM1, TPX2, TIMP1, CRISPLD2, APOC3, TADA1, GPX3, BACE2, ESYT3, IL6R, COL15A1, MARCO, CYP2C9

Column: 12920_2019_586_MOESM8_ESM.xlsx-gene_by_patient-Unnamed_111
Caption: different sizes of differentially expressed genes for different patients (Fig. 4a and Additional file **8**)  Additional file 8: Table S7. IDASeq analysis
Genes (15): SLN, DUSP8, PLA2G7, ADAM8, SUCNR1, ABCB4, EPHA1, PLEKHA4, NPTXR, FBN1, COL16A1, DLGAP5, EGR1, RINL, SERPINE2

Column: 12920_2019_586_MOESM8_ESM.xlsx-gene_by_patient-Unnamed_112
Caption: different sizes of differentially expressed genes for different patients (Fig. 4a and Additional file **8**)  Additional file 8: Table S7. IDASeq analysis
Genes (15): OSMR, PROM2, CD53, PDZK1IP1, GRAMD1B, AGXT, IGFBP3, KYNU, ELN, C5orf24, KDM5D, SLC5A1, TNFSF10, BCL6, EFEMP1

Column: 12920_2019_586_MOESM8_ESM.xlsx-gene_by_patient-Unnamed_113
Caption: different sizes of differentially expressed genes for different patients (Fig. 4a and Additional file **8**)  Additional file 8: Table S7. IDASeq analysis
Genes (15): FBLN2, SLC43A3, PKDCC, LRP2, SOX9, ANK3, SEMA3C, H1-1, CGA, MPC1, HRG, SESN3, OVCH1, MUC5B, PPP1R3B

Column: 12920_2019_586_MOESM8_ESM.xlsx-gene_by_patient-Unnamed_114
Caption: different sizes of differentially expressed genes for different patients (Fig. 4a and Additional file **8**)  Additional file 8: Table S7. IDASeq analysis
Genes (14): SLC6A12, PAK5, NDRG1, MEGF6, ANXA1, TBX15, ANGPTL4, GJA10, FGGY, MRC2, FLRT2, SAA4, MMP19, MEP1A

Column: 12920_2019_586_MOESM8_ESM.xlsx-gene_by_patient-Unnamed_115
Caption: different sizes of differentially expressed genes for different patients (Fig. 4a and Additional file **8**)  Additional file 8: Table S7. IDASeq analysis
Genes (15): VNN2, CD163, PKHD1L1, ABCA3, ZFHX4, SMIM24, GSDMB, IFI44, F10, RNF217, TCEAL8, CSF1R, SLC7A5, CDCP1, IRF4

Column: 12920_2019_586_MOESM8_ESM.xlsx-gene_by_patient-Unnamed_116
Caption: different sizes of differentially expressed genes for different patients (Fig. 4a and Additional file **8**)  Additional file 8: Table S7. IDASeq analysis
Genes (15): TAGLN, NRBP2, ADAMTSL3, PIPOX, RGS1, CDO1, ACSM1, GRAMD1B, UNC5C, MYO9A, GJC1, VIL1, LPIN3, FSTL1, LILRB4

Column: 12920_2019_586_MOESM8_ESM.xlsx-gene_by_patient-Unnamed_117
Caption: different sizes of differentially expressed genes for different patients (Fig. 4a and Additional file **8**)  Additional file 8: Table S7. IDASeq analysis
Genes (15): ACP6, ESM1, OMD, PCDHGB4, ENPP3, XDH, CYBB, BMPR1B, EPB41L3, DHX32, SLC35F2, GPC4, GDF11, BIRC3, TFEC

Column: 12920_2019_586_MOESM8_ESM.xlsx-gene_by_patient-Unnamed_118
Caption: different sizes of differentially expressed genes for different patients (Fig. 4a and Additional file **8**)  Additional file 8: Table S7. IDASeq analysis
Genes (15): CAVIN1, HPD, HOXA13, OSBPL10, EFCAB12, TINAGL1, MUC20, FMOD, H3C4, GPRC5A, SLC45A2, TGFA, CHI3L1, CCN2, FBLIM1

Column: 12920_2019_586_MOESM8_ESM.xlsx-gene_by_patient-Unnamed_119
Caption: different sizes of differentially expressed genes for different patients (Fig. 4a and Additional file **8**)  Additional file 8: Table S7. IDASeq analysis
Genes (15): PTPRD, KCTD12, FAH, TGFB2, LYZ, GUCY2C, ALDH1L1, LECT2, RNASE1, IL33R, RELN, MYB, SLFN13, SLC6A8, AIF1L

Column: 12920_2019_586_MOESM8_ESM.xlsx-gene_by_patient-Unnamed_120
Caption: different sizes of differentially expressed genes for different patients (Fig. 4a and Additional file **8**)  Additional file 8: Table S7. IDASeq analysis
Genes (15): NRK, FTCD, HR, COXFA4L3, S100A4, UROD, CXCL5, LEAP2, SMIM22, NCALD, CYP24A1, NGFR, CD36, ABCA8, DBP

Column: 12920_2019_586_MOESM8_ESM.xlsx-gene_by_patient-Unnamed_121
Caption: different sizes of differentially expressed genes for different patients (Fig. 4a and Additional file **8**)  Additional file 8: Table S7. IDASeq analysis
Genes (15): PLPP2, H2BC13, TTLL7, FCAR, CPED1, NEDD4L, PCDHAC2, GBP7, OTC, SERPINE2, COL1A1, ABCA8, RORC, ALX1, S100A4

Column: 12920_2019_586_MOESM8_ESM.xlsx-gene_by_patient-Unnamed_122
Caption: different sizes of differentially expressed genes for different patients (Fig. 4a and Additional file **8**)  Additional file 8: Table S7. IDASeq analysis
Genes (15): CRACD, SLC2A10, WDR76, FAM3B, APLNR, SCG3, SERPINE1, LDHB, ALPK2, DYNC2I2, ID1, ANTXR1, PTGS2, SIGLEC15, MOGAT3

Column: 12920_2019_586_MOESM8_ESM.xlsx-gene_by_patient-Unnamed_123
Caption: different sizes of differentially expressed genes for different patients (Fig. 4a and Additional file **8**)  Additional file 8: Table S7. IDASeq analysis
Genes (15): ABHD15, ISX, ZNF732, PXDN, TOX3, CPED1, UPF3A, ORM2, PCDHAC2, NDN, FPR1, SEMA3C, VGLL3, TEK, SLC16A5

Column: 12920_2019_586_MOESM8_ESM.xlsx-gene_by_patient-Unnamed_124
Caption: different sizes of differentially expressed genes for different patients (Fig. 4a and Additional file **8**)  Additional file 8: Table S7. IDASeq analysis
Genes (15): ROBO2, KYAT1, NRP2, CCL19, ATP2B2, TMPRSS6, WNT5A, MAGED2, LYNX1, MUC3A, PDGFD, SPTSSB, KDELR3, LCN2, NAALADL1

Column: 12920_2019_586_MOESM8_ESM.xlsx-gene_by_patient-Unnamed_125
Caption: different sizes of differentially expressed genes for different patients (Fig. 4a and Additional file **8**)  Additional file 8: Table S7. IDASeq analysis
Genes (15): SLFN11, LSP1, ETNPPL, CDKN2A, BTNL9, IGF2BP3, CDS1, CYP7B1, CHD1L, FAT4, IP6K3, GEM, PAK3, TCIM, SORCS3

Column: 12920_2019_586_MOESM8_ESM.xlsx-gene_by_patient-Unnamed_126
Caption: different sizes of differentially expressed genes for different patients (Fig. 4a and Additional file **8**)  Additional file 8: Table S7. IDASeq analysis
Genes (14): NFASC, CCDC80, MARVELD2, PODXL2, LTBP4, DIO2, SLC22A25, SULF1, SLC25A27, APOA1, SH3RF2, DUOXA1, MCM5, NPY1R

Column: 12920_2019_586_MOESM8_ESM.xlsx-gene_by_patient-Unnamed_127
Caption: different sizes of differentially expressed genes for different patients (Fig. 4a and Additional file **8**)  Additional file 8: Table S7. IDASeq analysis
Genes (14): MMP16, FYB1, LYNX1, PALMD, PHYHIPL, ZNF716, VNN2, SLC22A9, OLFML2B, GMCL1, MMRN1, GPR88, LRFN5, ABCG8

Column: 12920_2019_586_MOESM8_ESM.xlsx-gene_by_patient-Unnamed_128
Caption: different sizes of differentially expressed genes for different patients (Fig. 4a and Additional file **8**)  Additional file 8: Table S7. IDASeq analysis
Genes (15): ACAN, CFTR, MGP, TRIM72, KLKB1, KRT23, SPINK1, ADHFE1, ST18, PKHD1L1, PTGDS, FGF2, RBP5, GHR, OBSCN

Column: 12920_2019_586_MOESM8_ESM.xlsx-gene_by_patient-Unnamed_129
Caption: different sizes of differentially expressed genes for different patients (Fig. 4a and Additional file **8**)  Additional file 8: Table S7. IDASeq analysis
Genes (15): DCDC2, TBX1, PNCK, GRIA3, MICU3, SLCO1B1, SULF2, FCGR2A, TSC22D3, MDFIC, ASRGL1, CD5L, SPAG4, HSF4, ZNF28

Column: 12920_2019_586_MOESM8_ESM.xlsx-gene_by_patient-Unnamed_130
Caption: different sizes of differentially expressed genes for different patients (Fig. 4a and Additional file **8**)  Additional file 8: Table S7. IDASeq analysis
Genes (14): IGFBP1, TAGAP, FGL1, STMN2, FNDC1, KIF6, ACHE, RIMS2, SLC30A10, NBEA, ERN2, UTP3, PTGS2, RASSF9

Column: 12920_2019_586_MOESM8_ESM.xlsx-gene_by_patient-Unnamed_131
Caption: different sizes of differentially expressed genes for different patients (Fig. 4a and Additional file **8**)  Additional file 8: Table S7. IDASeq analysis
Genes (15): F2R, PAQR9, FAM9B, QPCT, DIO1, GHR, MZB1, NPC1L1, CDS1, ZNF493, SAA4, SLC27A5, PXDN, LSAMP, C5AR1

Column: 12920_2019_586_MOESM8_ESM.xlsx-gene_by_patient-Unnamed_132
Caption: different sizes of differentially expressed genes for different patients (Fig. 4a and Additional file **8**)  Additional file 8: Table S7. IDASeq analysis
Genes (15): EPOR, TMPRSS3, TSPAN8, KRT19, ADGRE5, MYBPC1, SLC15A1, SLC8A1, CGREF1, AQP3, LEPR, PSMG4, JPT1, HLA-DQA1, FYB2

Column: 12920_2019_586_MOESM8_ESM.xlsx-gene_by_patient-Unnamed_133
Caption: different sizes of differentially expressed genes for different patients (Fig. 4a and Additional file **8**)  Additional file 8: Table S7. IDASeq analysis
Genes (15): SERINC5, IRF6, NUGGC, SLC7A11, CAPN13, FAM171B, APBB1IP, SATB1, CLIC6, PCDH7, UCHL1, RXFP1, GINS4, GDF15, TENT5C

Column: 12920_2019_586_MOESM8_ESM.xlsx-gene_by_patient-Unnamed_134
Caption: different sizes of differentially expressed genes for different patients (Fig. 4a and Additional file **8**)  Additional file 8: Table S7. IDASeq analysis
Genes (14): F10, UTY, PLEKHS1, NUPR1, TPM2, UPB1, FERMT1, PON1, BLVRA, TBC1D2, SLITRK4, PDLIM3, VCAM1, ACSL5

Column: 12920_2019_586_MOESM8_ESM.xlsx-gene_by_patient-Unnamed_135
Caption: different sizes of differentially expressed genes for different patients (Fig. 4a and Additional file **8**)  Additional file 8: Table S7. IDASeq analysis
Genes (14): ITGB6, PCDH18, FAH, SELE, SAMD9, POPDC3, ASXL3, CD14, SAA1, MGAM, SLC22A5, TMEM125, LRRC2, CD207

Column: 12920_2019_586_MOESM8_ESM.xlsx-gene_by_patient-Unnamed_136
Caption: different sizes of differentially expressed genes for different patients (Fig. 4a and Additional file **8**)  Additional file 8: Table S7. IDASeq analysis
Genes (15): MLLT3, PNMA2, HEY2, GAS7, HMCN1, PLPPR1, ALKAL1, KLF5, SLC4A4, S100A8, INHBC, LTBP1, TUBA4A, MYOF, PFKFB1

Column: 12920_2019_586_MOESM8_ESM.xlsx-gene_by_patient-Unnamed_137
Caption: different sizes of differentially expressed genes for different patients (Fig. 4a and Additional file **8**)  Additional file 8: Table S7. IDASeq analysis
Genes (15): RGN, GATA6, ZNF711, HTRA3, PRSS23, GUCY1A1, NBEA, WLS, ABCA6, MDFIC, S100A11, TRPV6, C21orf58, PTX3, ADCY5

Column: 12920_2019_586_MOESM8_ESM.xlsx-gene_by_patient-Unnamed_138
Caption: different sizes of differentially expressed genes for different patients (Fig. 4a and Additional file **8**)  Additional file 8: Table S7. IDASeq analysis
Genes (15): ANGPTL4, LY96, AEBP1, GPR37, COLEC11, FCGR3B, AFAP1, FBN1, SYK, TNFRSF12A, TNFRSF9, ETV1, SYNGR1, RIMS2, C9orf152

Column: 12920_2019_586_MOESM8_ESM.xlsx-gene_by_patient-Unnamed_139
Caption: different sizes of differentially expressed genes for different patients (Fig. 4a and Additional file **8**)  Additional file 8: Table S7. IDASeq analysis
Genes (15): ADCY5, SFXN2, LDLRAD4, CECR2, CADM1, UGT3A1, LEFTY1, CELSR1, RBP1, CCL8, RASSF8, ITGB2, CPED1, ALG10B, TNFRSF1B

Column: 12920_2019_586_MOESM8_ESM.xlsx-gene_by_patient-Unnamed_140
Caption: different sizes of differentially expressed genes for different patients (Fig. 4a and Additional file **8**)  Additional file 8: Table S7. IDASeq analysis
Genes (13): MYADM, OTC, CDX1, APCS, CLEC2B, MCTP2, COLEC10, SOCS3, CCDC3, GYPC, MASP2, CDCA2, MYO1G

Column: 12920_2019_586_MOESM8_ESM.xlsx-gene_by_patient-Unnamed_141
Caption: different sizes of differentially expressed genes for different patients (Fig. 4a and Additional file **8**)  Additional file 8: Table S7. IDASeq analysis
Genes (15): KITLG, BRCA2, MAP1B, MT1G, EVA1A, UGT2B4, TFF3, BAG2, C2, IKZF1, ANGPTL2, EREG, FCAMR, ARFGEF3, ARHGEF38

Column: 12920_2019_586_MOESM8_ESM.xlsx-gene_by_patient-Unnamed_142
Caption: different sizes of differentially expressed genes for different patients (Fig. 4a and Additional file **8**)  Additional file 8: Table S7. IDASeq analysis
Genes (15): PCOLCE2, MEST, MELK, EFHC2, TMEM132A, TCEAL9, DCK, ADCYAP1R1, CSTB, ACOX2, TUBA1A, SPNS2, IGF2, CMKLR1, KIFAP3

Column: 12920_2019_586_MOESM8_ESM.xlsx-gene_by_patient-Unnamed_143
Caption: different sizes of differentially expressed genes for different patients (Fig. 4a and Additional file **8**)  Additional file 8: Table S7. IDASeq analysis
Genes (15): PCDH9, AHSG, MEX3D, RNASE1, SLC12A2, HSD17B14, CD300A, JAG1, HPGD, COL15A1, NAGS, HRG, ITGA11, EREG, TCP11L2

Column: 12920_2019_586_MOESM8_ESM.xlsx-gene_by_patient-Unnamed_144
Caption: different sizes of differentially expressed genes for different patients (Fig. 4a and Additional file **8**)  Additional file 8: Table S7. IDASeq analysis
Genes (15): CSF2RB, DOCK8, FHOD3, CCDC141, FSIP2, IRF6, FOLR2, SMOC2, ADGRA2, ITIH3, SLC44A5, STAB2, HSD11B1, MAGEA12, USP21

Column: 12920_2019_586_MOESM8_ESM.xlsx-gene_by_patient-Unnamed_145
Caption: different sizes of differentially expressed genes for different patients (Fig. 4a and Additional file **8**)  Additional file 8: Table S7. IDASeq analysis
Genes (15): FGFR1, RUNDC1, DPYSL3, TFF1, ATP2A3, IQSEC3, ANKRD29, SLC11A1, PGBD1, HSD17B7, YBX3, HCAR3, ATP8B2, CXADR, IGF1

Column: 12920_2019_586_MOESM8_ESM.xlsx-gene_by_patient-Unnamed_146
Caption: different sizes of differentially expressed genes for different patients (Fig. 4a and Additional file **8**)  Additional file 8: Table S7. IDASeq analysis
Genes (15): AADAC, ALPK2, AJUBA, EPHB3, DACT1, RGS4, SLC22A7, ENPEP, BICC1, COL1A1, RAB31, BDH1, IFI44L, PHACTR1, ZNF556

Column: 12920_2019_586_MOESM8_ESM.xlsx-gene_by_patient-Unnamed_147
Caption: different sizes of differentially expressed genes for different patients (Fig. 4a and Additional file **8**)  Additional file 8: Table S7. IDASeq analysis
Genes (14): C5AR2, FAT4, MTMR7, EPB41L4B, PDGFRA, KCNK1, SUSD4, LHFPL6, FBLN1, CYP2D6, SLC44A2, HSPB8, HEPACAM2, CDC42EP3

Column: 12920_2019_586_MOESM8_ESM.xlsx-gene_by_patient-Unnamed_148
Caption: different sizes of differentially expressed genes for different patients (Fig. 4a and Additional file **8**)  Additional file 8: Table S7. IDASeq analysis
Genes (14): SORBS1, IGF2BP2, MAB21L3, LOX, C2CD4A, PRSS3, COL3A1, KLF4, ARMCX3, P3H1, ITGB8, PLEKHB1, PLA2G4F, PBK

Column: 12920_2019_586_MOESM8_ESM.xlsx-gene_by_patient-Unnamed_149
Caption: different sizes of differentially expressed genes for different patients (Fig. 4a and Additional file **8**)  Additional file 8: Table S7. IDASeq analysis
Genes (14): ISLR, NCR3LG1, FNDC1, H2AC21, OSBPL10, ASS1, MS4A7, EMB, PLEK2, PARP10, COL4A4, LHX4, GLYATL1, IKZF1

Column: 12920_2019_586_MOESM8_ESM.xlsx-gene_by_patient-Unnamed_150
Caption: different sizes of differentially expressed genes for different patients (Fig. 4a and Additional file **8**)  Additional file 8: Table S7. IDASeq analysis
Genes (13): CDH5, GCNT1, CTSE, AMZ1, CPE, EMB, MYH11, SLC17A3, HSD17B6, MTBP, RAB42, CCN2, GHR

Column: 12920_2019_586_MOESM8_ESM.xlsx-gene_by_patient-Unnamed_151
Caption: different sizes of differentially expressed genes for different patients (Fig. 4a and Additional file **8**)  Additional file 8: Table S7. IDASeq analysis
Genes (14): SLC16A3, KCND2, PBX1, DYNC2H1, TPM2, ZFP41, LIN28B, ANKS6, RNF157, IGSF9, SEMA3D, HMOX1, RBP5, COL5A1

Column: 12920_2019_586_MOESM8_ESM.xlsx-gene_by_patient-Unnamed_152
Caption: different sizes of differentially expressed genes for different patients (Fig. 4a and Additional file **8**)  Additional file 8: Table S7. IDASeq analysis
Genes (14): NAA16, AOAH, SLC22A25, MEP1A, GLYCTK, CENPK, CCND1, PRRG4, BCL11B, ATF5, MIGA2, ADAMTS2, BGN, CDKN2A

Column: 12920_2019_586_MOESM8_ESM.xlsx-gene_by_patient-Unnamed_153
Caption: different sizes of differentially expressed genes for different patients (Fig. 4a and Additional file **8**)  Additional file 8: Table S7. IDASeq analysis
Genes (14): SPINT1, B3GALT2, MAGEB2, ABAT, RIPOR2, PDPN, ADAMDEC1, TOMM40L, H2AC13, TMEM176B, FAT4, CD44, SERPINA11, SKA1

Column: 12920_2019_586_MOESM8_ESM.xlsx-gene_by_patient-Unnamed_154
Caption: different sizes of differentially expressed genes for different patients (Fig. 4a and Additional file **8**)  Additional file 8: Table S7. IDASeq analysis
Genes (14): FAP, LSR, MYBL2, WIPI1, CYP2C18, OSBPL10, AKR1D1, PYCR1, NRG3, NPNT, TTPA, SDS, ALDOB, LRRC32

Column: 12920_2019_586_MOESM8_ESM.xlsx-gene_by_patient-Unnamed_155
Caption: different sizes of differentially expressed genes for different patients (Fig. 4a and Additional file **8**)  Additional file 8: Table S7. IDASeq analysis
Genes (13): SLA, GLT1D1, RASGEF1B, TDRD15, FLRT2, CLDN15, PTPN13, PAMR1, MAPK13, PALMD, SCNN1A, PRODH, HTRA3

Column: 12920_2019_586_MOESM8_ESM.xlsx-gene_by_patient-Unnamed_156
Caption: different sizes of differentially expressed genes for different patients (Fig. 4a and Additional file **8**)  Additional file 8: Table S7. IDASeq analysis
Genes (14): CUX2, TMEM47, KRT4, SAMSN1, KLF5, CCBE1, PIK3CG, ABCC9, PIDD1, PTPRU, FMNL1, CNTNAP2, HMOX1, INHBC

Column: 12920_2019_586_MOESM8_ESM.xlsx-gene_by_patient-Unnamed_157
Caption: different sizes of differentially expressed genes for different patients (Fig. 4a and Additional file **8**)  Additional file 8: Table S7. IDASeq analysis
Genes (14): ZSCAN31, TEX15, SERPINA4, ADGRB3, VCAM1, IKZF1, MGAM2, CLDN15, RAB27B, GUCY1A1, NTN1, SLC39A4, CTSO, THY1

Column: 12920_2019_586_MOESM8_ESM.xlsx-gene_by_patient-Unnamed_158
Caption: different sizes of differentially expressed genes for different patients (Fig. 4a and Additional file **8**)  Additional file 8: Table S7. IDASeq analysis
Genes (13): SPOCK2, ANO1, MAP1B, PTK7, KBTBD7, CLIP4, SLC7A1, SEPTIN5, PPP1R9A, MAPK13, PLA2R1, BKGD, ADM

Column: 12920_2019_586_MOESM8_ESM.xlsx-gene_by_patient-Unnamed_159
Caption: different sizes of differentially expressed genes for different patients (Fig. 4a and Additional file **8**)  Additional file 8: Table S7. IDASeq analysis
Genes (13): VNN2, NYNRIN, NCALD, SLC22A31, DNASE1L3, FBP1, FANCA, PLXDC2, FILIP1L, GLIPR2, UGT2B15, SLCO1B1, ITGBL1

Column: 12920_2019_586_MOESM8_ESM.xlsx-gene_by_patient-Unnamed_160
Caption: different sizes of differentially expressed genes for different patients (Fig. 4a and Additional file **8**)  Additional file 8: Table S7. IDASeq analysis
Genes (13): KCNJ3, OBSCN, SPARCL1, MYO5B, MYRF, MFAP4, RAMP1, CCL28, CXCL8, ADIRF, DBN1, TRO, DCN

Column: 12920_2019_586_MOESM8_ESM.xlsx-gene_by_patient-Unnamed_161
Caption: different sizes of differentially expressed genes for different patients (Fig. 4a and Additional file **8**)  Additional file 8: Table S7. IDASeq analysis
Genes (12): GIPR, SLAMF7, SLC16A7, DUSP9, CGN, DQX1, IFIT2, WDR72, SLIT2, PTPRD, PDPN, MAT1A

Column: 12920_2019_586_MOESM8_ESM.xlsx-gene_by_patient-Unnamed_162
Caption: different sizes of differentially expressed genes for different patients (Fig. 4a and Additional file **8**)  Additional file 8: Table S7. IDASeq analysis
Genes (13): HAO2, SPATC1, LRRC2, HTR3A, PRUNE2, BCHE, SNX22, MS4A6A, SALL1, ROR2, RADIL, SLC34A2, PDLIM3

Column: 12920_2019_586_MOESM8_ESM.xlsx-gene_by_patient-Unnamed_163
Caption: different sizes of differentially expressed genes for different patients (Fig. 4a and Additional file **8**)  Additional file 8: Table S7. IDASeq analysis
Genes (13): ME1, OBSCN, ASAH2, SPAG16, CNTNAP2, COL15A1, IGDCC4, GUCY1A2, DNAJC12, HOOK2, CYP1B1, STK17B, BCAM

Column: 12920_2019_586_MOESM8_ESM.xlsx-gene_by_patient-Unnamed_164
Caption: different sizes of differentially expressed genes for different patients (Fig. 4a and Additional file **8**)  Additional file 8: Table S7. IDASeq analysis
Genes (13): NAALADL2, VEGFA, BEND7, WDFY4, ADGRV1, F2, SH3BGRL, SCG5, CACNA1C, MCM2, SYTL2, NR4A3, S100P

Column: 12920_2019_586_MOESM8_ESM.xlsx-gene_by_patient-Unnamed_165
Caption: different sizes of differentially expressed genes for different patients (Fig. 4a and Additional file **8**)  Additional file 8: Table S7. IDASeq analysis
Genes (13): SLC29A4, IGDCC3, GIMAP4, LYNX1, HK3, SLC2A10, LAMP5, STC2, SYCP2, DSEL, ESM1, CCL21, ADAM28

Column: 12920_2019_586_MOESM8_ESM.xlsx-gene_by_patient-Unnamed_166
Caption: different sizes of differentially expressed genes for different patients (Fig. 4a and Additional file **8**)  Additional file 8: Table S7. IDASeq analysis
Genes (13): CYP3A7, CAPG, CD53, KIF26B, CYP1B1, NPC1L1, ZNF69, GABRA2, TRIB3, ADAMDEC1, GPR157, RECQL4, LRRC28

Column: 12920_2019_586_MOESM8_ESM.xlsx-gene_by_patient-Unnamed_167
Caption: different sizes of differentially expressed genes for different patients (Fig. 4a and Additional file **8**)  Additional file 8: Table S7. IDASeq analysis
Genes (12): SLC10A5, STAB2, ALDH8A1, EPS8L1, GLDC, TMEM51, HRC, BACE2, JCHAIN, SLC39A5, JUNB, OBSL1

Column: 12920_2019_586_MOESM8_ESM.xlsx-gene_by_patient-Unnamed_168
Caption: different sizes of differentially expressed genes for different patients (Fig. 4a and Additional file **8**)  Additional file 8: Table S7. IDASeq analysis
Genes (12): FUT1, FAM169A, COL1A2, CEBPA, DDX3Y, AMOT, SH3YL1, BIRC5, IHH, CDR2L, LHFPL6, C7

Column: 12920_2019_586_MOESM8_ESM.xlsx-gene_by_patient-Unnamed_169
Caption: different sizes of differentially expressed genes for different patients (Fig. 4a and Additional file **8**)  Additional file 8: Table S7. IDASeq analysis
Genes (12): BTG2, ZNF626, ABCG5, ANKRD1, PMEPA1, SLC16A10, TEX15, PFKFB3, SLC17A4, PAPPA, DPYS, ASS1

Column: 12920_2019_586_MOESM8_ESM.xlsx-gene_by_patient-Unnamed_170
Caption: different sizes of differentially expressed genes for different patients (Fig. 4a and Additional file **8**)  Additional file 8: Table S7. IDASeq analysis
Genes (12): EPHA1, EPHB2, PDGFRA, IRAK3, CPS1, ARHGDIB, CNTNAP4, AZGP1, MXRA8, PTGS2, CPED1, GMDS

Column: 12920_2019_586_MOESM8_ESM.xlsx-gene_by_patient-Unnamed_171
Caption: different sizes of differentially expressed genes for different patients (Fig. 4a and Additional file **8**)  Additional file 8: Table S7. IDASeq analysis
Genes (12): IYD, SYT13, KIF6, FAXDC2, SEMA6B, QSOX1, LBH, LYVE1, TMEM156, RAB31, SLC1A7, NUGGC

Column: 12920_2019_586_MOESM8_ESM.xlsx-gene_by_patient-Unnamed_172
Caption: different sizes of differentially expressed genes for different patients (Fig. 4a and Additional file **8**)  Additional file 8: Table S7. IDASeq analysis
Genes (12): KIFC2, IGSF10, EPCAM, CPS1, SIX4, FBXO2, C9, MDFIC, TPD52L1, RGS5, PKP3, ADAMTS12

Column: 12920_2019_586_MOESM8_ESM.xlsx-gene_by_patient-Unnamed_173
Caption: different sizes of differentially expressed genes for different patients (Fig. 4a and Additional file **8**)  Additional file 8: Table S7. IDASeq analysis
Genes (12): RGS13, ITM2C, OVOL1, C12orf56, CSRP1, BANK1, PFKFB3, CYB5A, VCAM1, SLCO1B1, TTPA, RASSF3

Column: 12920_2019_586_MOESM8_ESM.xlsx-gene_by_patient-Unnamed_174
Caption: different sizes of differentially expressed genes for different patients (Fig. 4a and Additional file **8**)  Additional file 8: Table S7. IDASeq analysis
Genes (12): CAPN12, RGN, GFRA1, APOL3, IL33, TPD52L1, SEZ6L2, COL10A1, DCAF4L2, ATP6V0A4, CDHR5, GCNT3

Column: 12920_2019_586_MOESM8_ESM.xlsx-gene_by_patient-Unnamed_175
Caption: different sizes of differentially expressed genes for different patients (Fig. 4a and Additional file **8**)  Additional file 8: Table S7. IDASeq analysis
Genes (12): CIITA, VSNL1, SERPINC1, LRP2, PDLIM3, IGF2, HAMP, PYCR1, CYP2A6, GMCL1, ADGRG1, ETNPPL

Column: 12920_2019_586_MOESM8_ESM.xlsx-gene_by_patient-Unnamed_176
Caption: different sizes of differentially expressed genes for different patients (Fig. 4a and Additional file **8**)  Additional file 8: Table S7. IDASeq analysis
Genes (12): PDE3A, PTPRU, F2RL1, SLCO1B3, CHP2, KRT80, ASPN, PIK3R5, LXN, SLC6A13, PMP22, SLC1A3

Column: 12920_2019_586_MOESM8_ESM.xlsx-gene_by_patient-Unnamed_177
Caption: different sizes of differentially expressed genes for different patients (Fig. 4a and Additional file **8**)  Additional file 8: Table S7. IDASeq analysis
Genes (12): BNIP3, GABRP, SESN3, SLC8A1, CDC42BPG, CYP27A1, AGMO, ADAM28, APOL3, GUCY1A2, MLXIPL, PSMD10

Column: 12920_2019_586_MOESM8_ESM.xlsx-gene_by_patient-Unnamed_178
Caption: different sizes of differentially expressed genes for different patients (Fig. 4a and Additional file **8**)  Additional file 8: Table S7. IDASeq analysis
Genes (12): PLA2G12B, DGKD, CRYBG2, CSRP2, WDFY4, CD48, PIM2, ZNF737, FOS, TRABD2A, ATOX1, GIPC2

Column: 12920_2019_586_MOESM8_ESM.xlsx-gene_by_patient-Unnamed_179
Caption: different sizes of differentially expressed genes for different patients (Fig. 4a and Additional file **8**)  Additional file 8: Table S7. IDASeq analysis
Genes (12): GFPT2, TAT, CPA1, QSOX1, CD209, DPT, SLFN11, ABR, NOTCH3, LY6K, ACSF2, PRLR
